Paper: PMC7431624
Source: Rummagene, which extracts columns of genes from supplementary tables. Genes are given as human symbols even where the study used another organism, and not in the table's order.

Column: Data_Sheet_2.XLSX-Sheet1-Supplementary_File_S2_The_prognostic_performances_of_171_collected_genes_The_finally_selected_genes_are_marked_in_bold
Caption: not in the datasets from these nine GO terms and calculated the combined FDRs (**Supplementary File S2**)  Click here for additional data file
Genes (170): CADPS2 SLC17A7 PPP1R9A PORCN CTNND2 SNCB AKT1 KCNJ9 TRPV1 MYO5A GRIN3B GRIN2C CNIH2 CACNG5 IGSF21 NFASC DLG4 LRP4 GRIN2B APP CHRNA6 CHRNA4 LRRTM2 SLC6A9 VWC2L PSEN1 PCDHGC4 SPTBN2 P2RX2 DLG3 RAB3B SLC4A10 NLGN2 ARRB2 CHRNA2 GRIK4 PAK3 CALB2 GLRA1 P2RX1 PCDHGC3 FLOT1 GHRL SLC9A6 SLC16A3 NLGN3 SHANK3 SEMA3E MEF2C P2RX5 ADRA1A SYNGR1 P2RX6 CDK5 CACNG8 GRIN2A GRIA4 CACNG7 CACNG2 CACNG3 CX3CR1 VWC2 PCDHGC5 KCNJ3 GRID1 SLC6A3 SACM1L GRIK3 CADM3 GLRB UNC13B MAPK8IP2 NPAS4 NFIA BCAN NPFF SLC18A2 SHISA8 SEZ6L OLFM2 PPFIA3 GRIN1 MAPT GSK3B GRIK1 TSC1 DGKI DRP2 SHISA9 MYOT GRIA2 SYP ABHD6 CHRNB4 LRRTM1 CHRNB2 CHRNA3 SYN1 GLRA2 GRIA3 SHANK1 PTEN DRD2 CHRNA5 SHISA7 CPEB4 GRIN3A PPP3CA C1QA GSK3A CHRNE MECP2 P2RX4 GRM5 UNC13C UNC13A SYBU CNIH3 SNCG ADORA2A CHRNA7 P2RX7 SNCA PIN1 CACNG4 NLGN1 GLRA3 OLFM3 PFN1 GRID2 CPT1C SLC8A2 PLCB4 SHANK2 CBLN1 GRIK2 ABHD12 LRRK2 ADORA1 CHRNA9 P2RX3 CTNNB1 RAB3GAP1 GRIA1 CDK5R1 PALM AGRN TNR SEZ6 DVL1 GSG1L SHISA6 NEFL RAB3A NLGN4X MPP2 WNT7B CNTN6 L1CAM CHRND GRIN2D CHRNA10 ELFN1 CHRNA1 CHRNB1 PTK2B GRIK5 CTNNA2 MINK1 RAB39B
